Paper: PMC5082937
Source: Rummagene, which extracts columns of genes from supplementary tables. Genes are given as human symbols even where the study used another organism, and not in the table's order.

Column: pone.0165405.s001.txt--GeneName
Caption: of 207 ocular disease genes were captured and sequenced for each of these samples (**S1 File**)  The genes and transcripts included in the capture design.(TXT)  Click here for additional data file
Genes (206): ABCA4, ABHD12, ADAM9, ADGRV1, AIPL1, ALMS1, AP3B1, ARL6, BBS1, BBS10, BBS12, BBS2, BBS4, BBS5, BBS7, BBS9, BCOR, BEST1, BLOC1S3, C1QTNF5, CA4, CABP4, CACNA1F, CACNA2D4, CC2D2A, CCDC28B, CDH23, CDHR1, CEP290, CERKL, CHM, CISD2, CLRN1, CNGA1, CNGA3, CNGB1, CNGB3, COL2A1, CRB1, CRX, CRYAA, CRYAB, CRYGA, CRYGD, CYP1B1, CYP4V2, DCDC1, DHDDS, DTNBP1, EFEMP1, ELOVL4, ELP4, EYA1, EYS, FAM161A, FBLN5, FLVCR1, FOXC1, FOXL2, FRMD7, FSCN2, FYCO1, FZD4, GJA3, GJA8, GNAT1, GNAT2, GPR143, GRK1, GRM6, GSN, GUCA1A, GUCA1B, GUCY2D, HARS1, HESX1, HPS1, HPS3, HPS4, HPS5, HPS6, IDH3B, IMPDH1, IMPG2, INPP5E, INVS, IQCB1, KCNJ13, KCNV2, KIF21A, KLHL7, KRT12, KRT3, LCA5, LMX1B, LRAT, LRP5, MAK, MERTK, MFRP, MKKS, MKS1, MYO7A, MYOC, NDP, NHS, NPHP1, NPHP3, NPHP4, NR2E3, NR4A3, NRL, NYX, OAT, OCA2, OCRL, OPA1, OPA3, OPN1LW, OPN1MW, OPTN, OTX2, PANK2, PAX2, PAX6, PCARE, PCDH15, PDE6A, PDE6B, PDE6C, PDE6G, PDZD7, PHOX2A, PITPNM3, PITX2, PITX3, PRCD, PRKCG, PROM1, PRPF3, PRPF31, PRPF6, PRPF8, PRPH2, RAX, RAX2, RB1, RBP3, RD3, RDH12, RDH5, RGR, RGS9, RHO, RIMS1, RLBP1, ROM1, RP1, RP1L1, RP2, RP9, RPE65, RPGR, RPGRIP1, RS1, SAG, SALL4, SEMA4A, SHH, SIX6, SLC24A1, SLC45A2, SNRNP200, SOX2, SPATA7, STRA6, TEAD1, TGFB1, TGFBI, TIMP3, TLR3, TLR4, TMEM126A, TMEM67, TOPORS, TRIM32, TRPM1, TSPAN12, TTC8, TUBB3, TULP1, TYR, TYRP1, UNC119, USH1C, USH1G, USH2A, VPS13B, VSX1, VSX2, WDPCP, WFS1, WHRN, WT1, ZEB1, ZNF513
